Paper: PMC4298950
Source: Rummagene, which extracts columns of genes from supplementary tables. Genes are given as human symbols even where the study used another organism, and not in the table's order.

Column: 13040_2014_32_MOESM4_ESM.xls-SNP_gene_all-Gene_custom_array_probeset; 13040_2014_32_MOESM4_ESM.xls-SNP_gene_all-Ensembl_gene; 13040_2014_32_MOESM4_ESM.xls-SNP_gene_all-Gene_symbol
Genes (19): DENND5A PALLD POLR3E ARSB EDN1 MEIS2 LRRC28 CCDC25 LCMT1 KCNQ3 PHLDB2 IFT74 NRXN1 ANKH SLC24A2 MSX1 ADA2 ACOXL PCNX2

Column: 13040_2014_32_MOESM4_ESM.xls-SNP_gene_hESC-Gene_custom_array_probeset; 13040_2014_32_MOESM4_ESM.xls-SNP_gene_hESC-Ensembl_gene
Genes (54): PLEKHM3 AIG1 PDZRN4 PPP1CC CAPN13 P2RY6 CYB5D1 PTPRB SH3RF2 FMO1 ITGA9 PIK3R1 NRG1 ADAM19 CNTN4 ZNF385B DNM3 EGFLAM STK10 XYLT1 CD34 CLSTN2 ATP2C2 CNTN5 DZIP1 SLCO2A1 LRRN1 VTCN1 NUP35 GHR PREX1 SOX6 TMEM169 LRRN4 FBXO39 RERG LGR5 ADAMTS18 NACC2 FMO5 EIF2AK4 SHANK2 GBP4 KCNJ16 FGF5 TPK1 APOA1 KDSR GLIS1 CDS2 IGSF10 ARRB1 FMOD LCMT1

Column: 13040_2014_32_MOESM4_ESM.xls-SNP_gene_hESC-Gene_symbol
Genes (55): AIG1 FBXO39 EGFLAM ASB3 SHANK2 FGF5 CNTN5 DZIP1 SLCO2A1 PIK3R1 LRRN1 KDSR ADAMTS18 RERG LCMT1 PDZRN4 LGR5 KCNJ16 VTCN1 ADAM19 ATP2C2 STK10 ZNF385B CYB5D1 EIF2AK4 SH3RF2 FMO5 CAPN13 CNTN4 XYLT1 DNM3 PREX1 CLSTN2 SOX6 P2RY6 TPK1 ARRB1 NRG1 NUP35 GLIS1 GHR APOA1 CD34 FMO1 PLEKHM3 FMOD ITGA9 TMEM169 LRRN4 PTPRB NACC2 CDS2 GBP4 PPP1CC IGSF10

Column: 13040_2014_32_MOESM4_ESM.xls-SNP_transcript_all-Ensembl_gene; 13040_2014_32_MOESM4_ESM.xls-SNP_transcript_all-Gene_symbol
Genes (8): CCDC25 NRXN1 DENND5A MEIS2 EDN1 ACOXL SLC24A2 LCMT1

Column: 13040_2014_32_MOESM4_ESM.xls-SNP_exon_short_snp_interval_all-Ensembl_gene
Genes (33): MTPAP TPK1 MEIS2 NRXN1 DNAJC15 NRCAM CDH13 FBLN2 CPA4 GATA4 NUAK1 BICD1 LDB2 ERGIC1 LAMB1 ATXN1 TFB1M P3H2 LAMA1 PXDN ZNF398 CDKN2B CSRNP3 CPS1 KCNJ3 STK17A AEBP2 ARPC5L KCNAB1 AOPEP SLC24A2 FGF2 SSH1

Column: 13040_2014_32_MOESM4_ESM.xls-SNP_exon_short_snp_interval_all-Gene_symbol
Genes (23): KCNJ3 LAMA1 MTPAP GATA4 TPK1 NUAK1 SLC24A2 P3H2 FMN1 STK17A ARPC5L CPS1 FGF2 CPA4 BICD1 DNAJC15 NRCAM AEBP2 ATXN1 CSRNP3 LDB2 PXDN NRXN1

Column: 13040_2014_32_MOESM4_ESM.xls-SNP_exon_long_snp_interval_all-Ensembl_gene
Genes (154): NR2C1 WDR59 MAN2A1 LRRC28 COL18A1 PHLDB2 RGL1 LDB2 CPA4 FBLN2 NID1 IFT74 MYOF TTC38 SPOCK2 DENND5A FRMD4B ZNF266 AUTS2 USP30 KDM7A IGFBP7 HPSE2 BICD1 PALLD ITPRID1 KDM4C ARPC2 MCTP1 CSRNP3 DLC1 CDH18 TNC ARHGAP22 WDR62 APBB2 PLCB1 TBC1D9 HHAT POLR3E TFB1M DNAJC15 FRAS1 SLC24A2 CRIM1 LPP TRIP12 AEBP2 GATA4 ANO4 PCNX2 ATP8A2 ATXN1 ELAPOR1 DAB1 FNDC3B FOXP1 MYO1E HIPK3 NRXN1 ANKS1B LAMB1 PPFIBP1 AOPEP COL25A1 COL26A1 QPCT CDKN2B SNTG2 BMP6 NRDC ERGIC1 MBD1 MTPAP CDH13 PXDN MPP4 ACOXL RCL1 CPS1 MAGI1 TRIM37 NFIB NRCAM ARHGAP24 SORBS2 SSH1 COL6A5 DOK6 HDAC9 TAPT1 RALGDS CCDC141 DOT1L ELMOD1 CLSTN3 SLBP ARHGEF10 DEF8 MEIS2 ANKH FMNL2 TIAM1 ZNF398 FGF2 ARPC5L THADA PLEKHB1 HSPA14 NUAK1 KCNAB1 UST BMAL2 COL13A1 C1QTNF3 LRGUK AFF3 PTPRG TPK1 ARSB CNGB1 WDR1 POLR1A FRMD4A STK17A TLN2 VASH1 NUBPL KCNJ3 SYNM DQX1 FBN2 L3MBTL3 ADA2 PROSER2 COL21A1 RASGRP3 ESRRG LAMA1 STRIP1 ITGA1 PTPRM PCCA PHF21B NAV2 UNC79 SPAG1 COL5A1 DLG2 CUL9 PSD3 P3H2 TTN PRKCB

Column: 13040_2014_32_MOESM4_ESM.xls-SNP_exon_long_snp_interval_all-Gene_symbol
Genes (130): NUAK1 MPP4 BMAL2 DNAJC15 CDH18 TFB1M LDB2 TTC38 AFF3 AUTS2 NRCAM TIAM1 FBN2 WDR1 RGL1 FRMD4B ITPRID1 UNC79 ESRRG CPS1 ELMOD1 NAV2 ARHGEF10 RASGRP3 COL25A1 PROSER2 NFIB ARPC5L POLR3E TRIP12 TTN IGFBP7 USP30 LRRC28 TLN2 TPK1 SPAG1 DOT1L CLSTN3 QPCT P3H2 RALGDS HSPA14 ITGA1 ANKH CCDC141 ATXN1 SNTG2 FNDC3B ARHGAP24 VASH1 FMN1 LPP FRMD4A MAGI1 ELAPOR1 NR2C1 COL6A5 MAN2A1 DQX1 THADA ATP8A2 LAMA1 COL26A1 FOXP1 SLC24A2 APBB2 UST PTPRG TNC ADA2 KDM7A PXDN CUX1 BICD1 ZNF266 SORBS2 TAPT1 STRIP1 PSD3 PRKCB HPSE2 CDH13 ACACA DENND5A STK17A HHAT PCNX2 SLBP MEIS2 NID1 L3MBTL3 CSRNP3 CPA4 FRAS1 FMNL2 HIPK3 SPOCK2 SYNM ACOXL FGF2 DAB1 PALLD BMP6 MYOF CNGB1 LRGUK KCNJ3 ARSB AEBP2 WDR59 MTPAP ANKS1B MYO1E GATA4 MBD1 TRIM37 IFT74 NRXN1 DOK6 NUBPL HDAC9 PPFIBP1 DLC1 ARPC2 TBC1D9 COL13A1 MCTP1 CRIM1 DEF8

Column: 13040_2014_Article_32.nxml--Unnamed_0
Caption: In the analysis of hiPSC samples, **1**  Top genes with highest FC change between the average gene expression values between the gained and normal and lost and normal samplesENSG00000184674ENSG00000156113ENSG00000189050ENSG00000062725ENSG00000101596ENSG00000080986ENSG00000068097ENSG00000198502ENSG00000101574ENSG00000170836ENSG00000162493ENSG00000162551ENSG00000120937ENSG00000117602ENSG00000160049ENSG00000158109ENSG00000158825ENSG00000197312ENSG00000116670ENSG00000004487ENSG00000160072
Genes (21): ATAD3B TPRG1L METTL4 MAD2L2 NPPB HLA-DRB5 DDI2 ALPL PPM1D NDC80 RNFT1 KCNMA1 KDM1A RCAN3 HEATR6 DFFA CDA PDPN APPBP2 GSTT1 SMCHD1

Column: 13040_2014_Article_32.nxml--Unnamed_1
Genes (20): RCAN3 TPRG1L DDI2 PPM1D RNFT1 HLA-DRB5 MAD2L2 NDC80 PDPN METTL4 HEATR6 SMCHD1 CDA APPBP2 KCNMA1 ALPL KDM1A DFFA ATAD3B NPPB

Column: 13040_2014_32_MOESM1_ESM.xlsx-IPS_Gain_and_high_expression-Gene
Genes (105): ENOSF1 USP32 BCAT1 PCDH11Y BCAS3 TGIF1 SERF1A TACC2 TYMS SMCHD1 NLGN4Y DEFB106A RHD CTRB2 ZNF18 SYCE1 ARHGEF10 TMPRSS11E NEBL OR4Q3 CDH23 CDK11A KCNMA1 NDEL1 CLUL1 TOB1 TUBA8 MAP2K4 WFIKKN2 COLEC12 ZDHHC11 FFAR3 DEFB107A ARHGAP12 APPBP2 UGT2B17 GPC6 KRTAP19-8 CETN1 OR4N4 HNRNPUL1 POTEC USP14 METTL4 SMN1 CEP55 TANC2 DEFB4A UBE2U CA4 SLC30A6 HEATR6 DDT OR4M2B ADCYAP1 AGAP3 CROCC GSTT2 DEFB103A GTF2H2 OR4M1 CTRB1 LCE3B YES1 CHCT1 TGIF2LY BCAR1 CFHR3 VPS13B OR4K1 VIRMA SPAG11A TMEM50A DEFB104A THOC1 LPIN2 PPM1D MYOM1 NLGN1 MTG1 PCDH11X EMILIN2 OR4N2 PDLIM3 PRSS1 ROR1 DEFB106B ATF6 DEFB107B SCAPER RNFT1 DDTL SMN2 GALNT9 HLA-DRB5 TASOR2 DEFB105B TGIF2LX OR4K5 GSTT2B MYH10 OR4K2 NDC80 DEFB105A DLGAP1

Column: 13040_2014_32_MOESM1_ESM.xlsx-IPS_Gain_and_high_expression-HGNC_id
Genes (123): AP4M1 DEFB106B TASOR2 MYOM1 YES1 GPC6 ROR1 HLA-DRB5 CA4 PCDH11X GALNT9 HEATR6 USP14 KCNMA1 CCL3L3 BCAR1 CLUL1 NDC80 USP32 OR4M2 BCAS3 SOCS7 GSTT2 METTL4 NLGN4Y CDK11A DEFB105A LPIN2 EMILIN2 VPS13B OR4K5 DLGAP1 NAIP SYCE1 DEFB104A TGIF2LY LCE3C USP17L2 DEFB106A TMPRSS11E SPAG11A CTRB2 TMEM50A NDEL1 OR4F16 OR4F29 CEP55 OR4Q3 SMN2 ZDHHC11 PPM1D CDH23 OR4N2 NEBL DEFB105B DEFB107A PRSS1 TBC1D3F GSTT2B OR4F5 FFAR3 CHCT1 DEFB103B RNFT1 TGIF1 OR4K1 LCE3B SLC30A6 OR4K2 TYMS ENOSF1 SMN1 ARHGAP12 OR4M1 FAM90A10 TGIF2LX DEFB107B UGT2B17 FRG2B OR4N4 PDLIM3 ZNF18 CFHR3 POTEB VIRMA GSTT1 SMCHD1 KRTAP19-8 APPBP2 MAP2K4 BCAT1 MTG1 CHMP1B TBC1D3C DDTL UBE2U OR11H2 ATF6 HNRNPUL1 TOB1 CCL4L1 GTF2H2 WFIKKN2 COLEC12 PCDH11Y RHD THOC1 MYH10 CROCC NLGN1 DDT TUBA8 SCAPER ADCYAP1 CTRB1 OR2A5 PRSS2 SERF1A TACC2 CETN1 TANC2 ARHGEF10 CCL3L1

Column: 13040_2014_32_MOESM1_ESM.xlsx-IPS_Loss_and_low_expression-Gene
Genes (329): MYOM3 CELA3A SCNN1D CNR2 ZPBP MIB2 AADACL4 HES4 HSPG2 ENO1 PADI1 SDF4 OR4C6 UBE2J2 TNFRSF8 EPHA2 RBP7 SRM SPEN LRRC38 USP48 SLC2A5 ZBTB17 C1QB PRDM16 IFNLR1 IL22RA1 RYR3 ISG15 PLEKHG5 PER3 CAPZB RFT1 LDLRAD2 OPRK1 CPLANE2 HTR6 AGRN ARHGEF10L KANSL1 DEFB103A UGT2B17 PADI3 FBXO6 RPL11 B3GALT6 ALDH4A1 SAMD11 ZBTB40 ELOA MFAP2 MUL1 ACTL8 UBR4 KCND2 NPPA PLA2G2C LYPLA2 KLHL17 CLSTN1 PDPN RERE CIROZ TMEM82 SLC45A1 WRAP73 OR2T29 ROBO2 TMCO4 TNFRSF1B ZNF436 PRAMEF20 TAS1R3 GABRD ZBTB48 ZFAT DEFB4A CDC42 PAX7 TARDBP NBPF3 PRDM2 VPS13D DNAH5 EPB41L4B MRTO4 OR7C2 CA6 SGCD PLA2G2A CDA KCNIP4 SRSF10 E2F2 CAMK2N1 RCAN3 TNFRSF9 H6PD C1QA CAMTA1 THAP3 PITHD1 TMEM201 AGTRAP SRARP HES5 MAG DEFB105B PRAMEF14 PRAMEF17 DEFB105A NPTN NECAP2 PARK7 NADK FUCA1 WNT4 CFAP107 NOC2L HTR1D PADI2 EPHA8 CALB1 HSPB7 CEP104 MXRA8 ACOT7 NPPB OR4P4 FCGR3A DFFA FAM131C PRAMEF8 AGMAT FCGR2B PLA2G5 FMN2 ARHGEF19 FBXO44 FBXO42 ACAP3 SDHB DEFB103B MAD2L2 MMEL1 PLCH2 EIF4G3 OR2T35 GPR153 PRAMEF12 ANGPTL7 IGSF21 DNAJC16 RPL22 NSF DEFB106A EMC1 PADI4 SLC25A33 KLHDC7A C1QTNF12 UBE4B DIAPH2 KDM1A RAP1GAP HIC2 ID3 PRKCZ PLOD1 PIP4K2A SSU72 PERM1 TIAM1 CENPS PLA2G2E TMEM51 CLCNKB HES2 MORN1 CTRC NOL9 EPHB2 KCNAB2 SKI NME7 SLC25A21 ATAD3A SIRPB1 NCMAP FAAP20 ASAP3 DRAXIN PIK3CD MTHFR PTPRN2 DFFB PANK4 AMY1B AADACL3 VWA1 FAM43B WWOX MEGF6 CLCNKA PHF13 NIPAL3 CASP9 DEFB107A KIAA2013 SRRM1 CFAP74 SPSB1 PLEKHM2 ALPL TPRG1L KIF17 KLHL21 DEFB106B ERRFI1 AKR7A3 PGD SLC2A7 AURKAIP1 ARHGEF16 KIF1B TNFRSF4 TCEA3 CDK11A TNFRSF14 AUTS2 PLA2G2F PNRC2 EFHD2 TNFRSF18 MGAT5 PINK1 UBXN10 DEFB107B ESPN TTLL10 UBIAD1 GMDS RCC2 C1QC ATP13A2 PEX10 DHRS3 PLA2G2D FBLIM1 DEFB104B OR4S2 GALE OTUD3 SLC25A34 CTDSPL GRHL3 PEX14 TAS1R1 PUSL1 ATAD3B HNRNPR CFHR3 DISP3 DDI2 CALML6 LCE1E LZIC PRXL2B SPAG11A C1orf159 CASZ1 LRRC47 INTS11 CTNNBIP1 CLCN6 SPATA21 GPC6 C1orf174 CLIC4 CHD5 UTS2 JMJD1C FHAD1 TAS1R2 CFHR2 OR2T10 PLEKHN1 SUMF1 STPG1 MTOR ICMT PRAMEF19 SZRD1 MASP2 LCE3B DVL1 GPR157 EXOSC10 UGT2B28 HP1BP3 TMEM52 PRB2 AJAP1 ACTRT2 BTNL3 AGAP3 ECE1 OR2T34 GNB1 MFN2 RNF207 TP73 DNAJC11 LUZP1 SLC66A1 HMGCL HES3 AKR7A2 OTUD7A RER1 NMNAT1 MICOS10 FBXO2 CCDC27 SH2D5 RNF186 NPHP4 DEFB104A VAMP3

Column: 13040_2014_32_MOESM1_ESM.xlsx-IPS_Loss_and_low_expression-HGNC_id
Genes (342): SKI TMEM52 LUZP1 NOC2L C1QA PANK4 OR2T29 TMEM82 OR7C2 PRKCZ CASZ1 SRSF10 AADACL4 OPRK1 CASP9 ATP13A2 HTR6 TP73 RCC2 FBXO44 MRPL20 JMJD1C CAMTA1 C1orf167 MASP2 TNFRSF18 CFHR3 EPB41L4B EPHA8 SAMD11 CLCNKA SRARP AGRN OR4C6 ERRFI1 DIAPH2 DEFB104B PRDM2 ARHGEF10L PIP4K2A INTS11 DFFB MTHFR GPR153 PARK7 DHRS3 ACAP3 ACTRT2 PGD TMEM51 TCEA3 SSU72 FCGR3A H6PD SDHB CIROZ SUMF1 PLEKHG5 WNT4 SLC25A33 FUCA1 CAPZB AUTS2 AKR7A2 ANGPTL7 TPRG1L VPS13D RNF186 MAD2L2 HMGCL PADI6 OTUD7A NPPA DNAH5 RCAN3 RPL22 AURKAIP1 PADI2 B3GALT6 ACOT7 NSF MUL1 C1QC PLA2G2D CA6 RAP1GAP NMNAT1 UBE4B OR4P4 PLA2G2C MTOR DISP3 THAP3 RBP7 RNF207 FBLIM1 PADI1 ATAD3B SCNN1D SLC45A1 PRB4 NBL1 EMC1 AP4M1 HIC2 TMEM201 EPHB2 PLEKHM2 PRAMEF20 LRRC38 CNR2 SRRM1 SIRPB1 ZBTB17 GMDS ELOA HES3 IFNLR1 EIF4G3 PADI4 FAM43B NBPF3 CLCNKB SPSB1 PUSL1 CTDSPL NPTN PLA2G2E HNRNPR CELA3A DNAJC11 PIK3CD TNFRSF14 GSTT1 KCNIP4 ZBTB40 GPR157 FBXO6 LRRC47 CAMK2N1 CFAP74 PEX14 KCNAB2 KIF17 RPL11 TIAM1 LCE3C TARDBP OR4S2 CFAP107 CALB1 ZBTB48 VAMP3 EXOSC10 PRAMEF13 SZRD1 PRAMEF15 PAX7 ARHGEF19 PINK1 SDF4 NOL9 ZFAT HES2 CFHR1 MMEL1 SPAG11A OR2T35 STPG1 HP1BP3 SLC2A7 DEFB105B AKR7A3 PRAMEF18 KLHL17 TAS1R2 UTS2 CLCN6 FAM131C TTLL10 PHF13 MIB2 AGTRAP RERE FHAD1 MGAM FBXO42 OR2T10 VWA1 MXRA8 SPATA21 LZIC AMY1A NIPAL3 FMN2 DEFB103A KLHL21 ASAP3 PRAMEF12 CALML6 MICOS10 SLC25A21 FAM90A10 DVL1 NME7 ALDH4A1 PLOD1 MAG ICMT EPHA2 UBIAD1 KANSL1 ACTL8 WRAP73 TMCO4 SLC66A1 KCND2 PRAMEF19 KLHDC7A PNRC2 EFHD2 TNFRSF8 LCE1E UBE2J2 PERM1 DEFB104A PEX10 SPEN OTUD3 PLCH2 PITHD1 CLIC4 AJAP1 AADACL3 SLC2A5 ESPN PRDM16 TAS1R3 PRAMEF17 FBXO2 ATAD3A SLC25A34 ECE1 RFT1 PDPN GALE DDOST CPLANE2 PRAMEF14 DEFB106A CDK11A KIF1B FCGR2C RYR3 SH2D5 TNFRSF4 C1orf174 DEFB103B DRAXIN DFFA SRM GABRD CDA LYPLA2 CHD5 UGT2B17 E2F2 WWOX NADK CLSTN1 NCMAP IGSF21 LRRC37A2 SGCD RER1 PTPRN2 CCDC27 MRTO4 ZNF436 ROBO2 PLA2G2F MGAT5 PER3 PADI3 DEFB106B UBR4 NPHP4 GPC6 KIAA2013 MYOM3 KDM1A DEFB107B LDLRAD2 OR2T11 ID3 PLA2G5 MORN1 GRHL3 BTNL3 AMY1B MFAP2 CTNNBIP1 NECAP2 ENO1 CEP104 NPPB HES4 DEFB105A DNAJC16 HTR1D USP48 ISG15 HSPB7 PLA2G2A ARHGEF16 ALPL HSPG2 OR4C12 UBXN10 C1QB LCE3B PRXL2B MEGF6 HES5 TNFRSF9 ZPBP OR2T34 PRAMEF8 CTRC GNB1 AGMAT TNFRSF1B IL22RA1 PLEKHN1 C1QTNF12 TAS1R1 C1orf159 MFN2 DDI2 DEFB107A UGT2B28 FAAP20
